Paper: PMC7581512
Gene lists read by software from the paper's tables and supplementary files (Rummagene). Names were converted to human gene symbols, whatever the organism studied; row order is not kept.

Column: 41388_2020_1457_MOESM11_ESM.xls-Sheet1-Unnamed_1
Caption: consistent all along the small intestine but was not seen in colonic crypts (Fig. **S5**)  Supplementary Table S5
Genes (331): PTPRO, PALB2, CBX6, DCTD, CDC42EP1, NOTCH1, CNN3, ISYNA1, TMEM132A, ARMCX5-GPRASP2, MIF, ZNF292, GINS1, NRTN, NR2E3, PDE8B, MECOM, HIRIP3, PELI2, ANGPT2, SP5, BRCA2, CIBAR1, ATR, PHC1, ZNRF3, SLC12A2, PSD3, POLD1, CSNK1E, GRB7, TTPA, RGS12, ERI2, MPZL3, CLCA1, ELL3, EPHA4, CD320, AGR3, FHDC1, BCL2, ZNF318, CTTNBP2, TTC21B, SCN2B, TEX9, GAS6, BLNK, CDO1, TNFRSF19, TIPE1, TMEM209, FARP1, IFT122, PDS5B, LYSMD2, PRRC2B, NOTCH2, KANK1, ZFHX3, KLHL23, PRELP, FSTL1, TRIM24, DMPK, STK39, ENGASE, SGK1, FGFR4, SLC16A13, PPP1R9A, IFITM3, VDR, ALDH7A1, ZFP90, KCNQ1, TMEM9, SHISA2, ZNF704, PRSS23, CASP12, ARL4C, WWTR1, BCKDHB, ESPL1, PCK2, KIF12, PAICS, MLXIP, ZNF12, ZNF48, LGR5, CLU, VAV3, LAMB3, TIFA, SLC39A10, PRKACB, POGLUT1, PBX1, KIF20A, RCCD1, KRT23, ENTREP3, SLC23A3, CPN1, CGNL1, FGD1, PTPRM, XRCC5, NFIA, RPRD1A, NRN1, RNF43, NFIC, TGIF1, ACOT2, EFNA4, PCDH8, DDO, CDK6, SFRP5, SDC4, RNF32, CA12, LIMK2, TGIF2, SORBS2, SOX4, ZMYM1, PHLPP1, PHLDB2, SMARCD3, MPZL1, ESRRG, RASL11B, AQP1, SEMA7A, ZNF496, CLIC6, SOAT1, MARVELD1, NAP1L1, IL17RD, PPAT, ATG16L2, DAPK2, RASSF5, MLH3, PLEKHB1, ACSM3, SORCS2, SLC14A1, UNG, ASCL2, KLHL8, RASA3, PDE3B, ZNF503, LECT2, PTPRS, POLI, PPM1F, CDCA7L, TIMELESS, PRPS2, NAV1, CYP2E1, FADS1, ZBTB25, SEMA3B, MAN2A2, ESAM, ASPM, RHOBTB3, WDR35, TNFSF10, FMNL2, AXIN2, GRAMD1A, ZNF462, FAM171A1, ZNF552, FBXO21, CDCA7, TNS4, ARHGEF4, TBC1D4, ZBTB38, EHF, SECTM1, TSPAN5, DCT, GABBR1, SYCN, ADRA2A, NAPEPLD, APCDD1, IRF2BP2, ALMS1, ZNF618, GKAP1, ORC1, MCM8, CES1, EVL, IFFO2, PLCE1, NIN, DACH1, RDH16, SPAG5, DTL, IMMP2L, ELMO1, ZRANB3, SRL, TLR2, MAGED1, HUNK, SEPTIN6, IMPDH2, PLA2G4A, TTC23, CIITA, SLCO3A1, AQP4, S100PBP, ZBTB12, SOX9, UTRN, IFITM1, OLFM4, YAP1, CC2D2A, ZC3HAV1L, TUBB2B, TFPI, TIAM1, TCF7, TXNDC16, ZNF397, TNS3, SLC27A2, PSRC1, MPP3, QSOX2, WDR90, PNPLA7, BCL7A, MCC, ACVR2B, PDGFA, TRIM37, KCNE3, PLS3, LPAR6, SMO, CSTPP1, ILF3, AFAP1L1, LRIG1, SORD, SLC44A2, PICALM, NOD1, GREB1, RHBDF1, AFAP1, TRIM32, ARHGAP39, MEX3A, PHF20, SESTD1, ZNF566, EPHB3, HMBOX1, DYNC2H1, HAUS4, PLXNB1, MDN1, PRPF40B, OBI1, TEAD2, LANCL1, SMOC2, CACHD1, IGFBP4, DDB2, FZD7, PRKD3, EMP2, TRIM44, KLHL24, NEDD4, FZD2, RASSF4, ATP11A, APP, MSI1, LIPT2, CKAP2, TBC1D19, SESN3, RGMB, MYO1B, SNX10, LCP1, GPLD1, ETV6, CIT, SPATA24, CITED4, FRAS1, DTX4, CD44, MYC, HDAC11, CEP192, MFGE8, GLRX, IRS1, POLE, ATM, TBC1D9, CSAD, WWP1, SLC19A2, CENPF, VNN1
